Source: Rummagene, which extracts columns of genes from supplementary tables. Genes are given as human symbols even where the study used another organism, and not in the table's order.

Genes (1571): AAGAB, ABCA10, ABCA2, ABCA6, ABCA8, ABCC5, ABCF3, ABHD10, ABHD16B, ABHD17C, ABHD2, ABITRAM, ACP1, ACYP1, ADAMTS16, ADAMTS18, ADAMTS19, ADAMTS9, ADCY8, ADGRG6, ADIPOR1, ADIPOR2, ADNP, ADO, AGBL1, AGGF1, AGR2, AHR, AKAP1, AKAP10, AKAP11, AKAP13, AKR1C4, AKT1, AKT2, ALDOB, ALG2, ALG3, AMDHD2, ANGPT1, ANKFN1, ANKRD39, ANKRD40, ANKRD42, ANKRD46, ANKRD50, ANKZF1, ANO6, ANP32B, ANXA9, AP1G1, AP1G2, AP1M2, AP1S1, AP4B1, AP5S1, APMAP, APOB, APOM, ARCN1, ARFGAP2, ARHGAP5, ARID2, ARID4A, ARIH1, ARL6IP6, ARL8A, ARL8B, ARMCX3, ARPC5, ARPP19, ARRB1, ARRDC3, ARRDC4, ASB13, ASB7, ASDURF, ASF1A, ASTE1, ATAD2, ATG12, ATG16L1, ATG5, ATL2, ATMIN, ATOSA, ATP13A5, ATP1A1, ATP1B1, ATP5F1B, ATP5F1C, ATP5MC1, ATP5MC2, ATP5MC3, ATP5MG, ATP5MJ, ATP5PB, ATP6V1H, ATP8B4, ATP9A, ATXN7, AURKA, AZI2, AZIN1, B3GALNT1, B3GALT2, B3GALT4, B4GALT5, BAG1, BAG5, BARD1, BATF, BCAS1, BCAS2, BCAS3, BCAS4, BCDIN3D, BCKDK, BCL2L11, BLOC1S5, BLTP2, BLZF1, BMP4, BMP7, BMPER, BNIPL, BPTF, BRIX1, BRK1, BRWD1, BTBD7, BTF3, BUB3, BZW2, C11orf98, C15orf40, C17orf58, C1D, C1orf21, C1orf52, C1orf56, C20orf204, C3orf38, C3orf49, C4orf46, CA10, CA12, CA2, CABLES2, CACNA1E, CALM1, CAMK2N1, CAND1, CAPZA2, CARD19, CASKIN2, CASP2, CAST, CBLL1, CBLN4, CBX1, CBX2, CBX3, CBX8, CBY3, CCDC117, CCDC47, CCDC59, CCDC6, CCDC90B, CCN5, CCNA2, CCNB1IP1, CCNC, CCNE2, CCNG1, CCNT2, CCNYL1, CCT2, CCT6A, CD164, CD1A, CD1C, CD1E, CD47, CD55, CD58, CDC42SE1, CDC5L, CDC6, CDCA5, CDH1, CDH13, CDH26, CDIPT, CDK1, CDK10, CDK5RAP3, CDK9, CDKN3, CDYL, CEBPZOS, CELF1, CELF2, CELSR2, CENATAC, CENPW, CETN3, CFAP119, CFL2, CGGBP1, CGN, CHCHD4, CHCHD5, CHD1, CHD6, CHD7, CHERP, CHL1, CHLSN, CHMP2B, CHMP4A, CHMP4B, CHMP5, CHTF18, CHURC1, CIART, CIDEB, CINP, CIPC, CISH, CKAP2, CKAP5, CKS1B, CLK3, CLK4, CLTC, CMA1, CMAS, CMC2, CMTM6, CNBP, CNIH1, CNOT11, CNOT2, CNOT6, CNPY4, CNTN4, CNTN6, CNTNAP4, COA4, COA8, COBLL1, COL22A1, COL6A6, COMMD2, COMMD3, COPB2, COPS6, COQ10B, CORO1A, CORO1B, COX17, COX4I1, COX5A, COX5B, COX6B1, COX7A2, COX7A2L, COX7C, CPEB2, CPEB4, CPNE1, CPNE3, CPSF6, CPSF7, CRABP2, CREB3L4, CRELD1, CRNN, CSDE1, CSK, CSNK2B, CST3, CSTF1, CTSL, CTU2, CUL3, CUL4B, CUX1, CXXC5, CYB561, CYB561D1, CYB5B, CYB5D1, CYB5R1, CYBA, CYP24A1, CYP51A1, CYRIB, CYTH2, DAAM1, DALRD3, DARS1, DBF4, DBR1, DCAF11, DCAF13, DCAF15, DCAF4, DCAF5, DCAF7, DCLRE1A, DCLRE1B, DCPH1, DCTN4, DCTPP1, DDAH2, DDI2, DDT, DDTL, DDX21, DDX55, DDX6, DEFB115, DEFB116, DEFB118, DEFB121, DENR, DEPDC1B, DERL1, DERL2, DGKE, DHCR7, DHPS, DHRS1, DICER1, DIO2, DIP2A, DIP2B, DLD, DLG1, DMAC2L, DNAJC15, DNAJC19, DNAJC2, DNAJC5, DNASE1, DOK5, DOLPP1, DPH3, DPM1, DPYS, DSCAM, DSN1, DSP, DSTN, DTD2, DTX3L, DUSP16, DYNLT3, E2F4, E4F1, EAF1, EDC3, EDEM1, EDF1, EDN1, EED, EEF1E1, EEIG1, EEIG2, EFNA4, EIF1AD, EIF2AK3, EIF2B2, EIF2B5, EIF2S1, EIF3E, EIF3H, EIF3J, EIF4A3, EIF4B, ELAPOR1, ELF1, ELK4, ELL3, ELOC, ELP5, EMC2, EMC3, EMC4, EMG1, EMP2, ENSA, EPB41L5, EPC1, EPCAM, EPHA4, EPN3, EPOR, ERCC4, ERG28, ERH, ERLIN1, ERLN, ERMP1, ERN1, ERP29, ESD, ESR1, ESRP1, ESRP2, ESRRA, ETAA1, ETFA, ETV3, EVL, EWSR1, EXOSC8, EXOSC9, EZH2, F13B, FAAP24, FABP5, FAF2, FAM110C, FAM120A, FAM120AOS, FAM162A, FAM174B, FAM20A, FAM217B, FAM219B, FAM3C, FAM50A, FAM53B, FAM91A1, FANCF, FASTKD3, FBL, FBXL22, FBXL6, FBXL7, FBXO34, FBXO45, FBXW2, FEM1C, FEN1, FKBP3, FLAD1, FLRT3, FMO3, FNBP4, FOXO3, FOXP4, FRS2, FSBP, FSIP2, FTSJ3, FUS, FUT1, FUT8, FXYD3, FZD7, G2E3, GAN, GAPVD1, GATAD1, GCNT7, GCSH, GDE1, GDPD3, GEMIN7, GFM1, GFOD2, GFRA1, GGCT, GGN, GHITM, GID8, GINS2, GLCCI1, GLG1, GLRX3, GLRX5, GMFB, GMPR2, GMPS, GNA13, GNG5, GNL3, GNPNAT1, GOLPH3L, GON7, GORASP2, GOSR2, GPAA1, GPATCH2, GPD1L, GPD2, GPER1, GPR157, GPR87, GPX2, GRB2, GREB1, GRHL1, GRHL2, GRM7, GRPEL2, GRWD1, GSE1, GSK3B, GSKIP, GSPT1, GSTM3, GTF3C5, GZF1, H2BC12, HACD2, HACD3, HAO1, HBP1, HDGFL3, HDHD3, HENMT1, HEXA, HEY2, HHLA1, HIF1A, HINT1, HIP1R, HIPK1, HNMT, HNRNPAB, HNRNPF, HNRNPK, HNRNPR, HNRNPUL2, HOMEZ, HOOK2, HRNR, HSBP1, HSD17B2, HSDL1, HSP90AB1, HSPA14, HSPA4, HSPA9, HTATIP2, HTR5A, HYDIN, HYLS1, HYOU1, IDH2, IDH3G, IDI1, IFI27, IFI6, IFIT1, IFIT5, IFT20, IGF1R, IKZF5, IL18RAP, IL22, IL26, IL36B, IL5RA, INCENP, ING3, INHBB, INIP, INSIG1, INSYN2B, INTS13, IQGAP1, IRAK1, IREB2, IRF9, ISCA1, ISCU, ISM1, ISOC1, IST1, ITM2B, ITPK1, JAGN1, JKAMP, JPT2, JTB, KAT7, KAT8, KBTBD2, KBTBD6, KCNH5, KCNH8, KCNJ13, KCNJ15, KCNJ16, KCNJ2, KCNK1, KCNK10, KCNQ3, KCNV1, KDM2A, KDM5B, KEL, KHDRBS3, KHNYN, KIF20A, KIF22, KIF23, KIF2B, KIF5B, KIFC1, KIN, KLF5, KLF6, KLHDC2, KLHL12, KLHL28, KLHL38, KPNA1, KPNA2, KPNB1, KRR1, KRT1, KRT76, KRT80, KYNU, LAD1, LAMTOR3, LAMTOR4, LDHD, LEMD3, LEUTX, LFNG, LGALS3, LHFPL3, LINS1, LIPT1, LIPT2, LLGL2, LMBR1, LNX2, LPIN3, LRCH1, LRCH4, LRIT2, LRP12, LRPPRC, LRRC46, LRRTM2, LSM3, LSM5, LUC7L2, LUC7L3, LURAP1L, LXN, LYPD3, LYPD6B, LYSET, LYSMD2, MACIR, MAF1, MAIP1, MAL2, MAMDC4, MAP10, MAP2K4, MAP2K6, MAP3K1, MAP3K9, MAPK14, MAPK3, MAPK6, MAPKAPK2, MARCHF11, MARVELD2, MARVELD3, MB21D2, MBD4, MBIP, MBLAC2, MBNL1, MBOAT1, MBTD1, MBTPS1, MCCC2, MCM3, MCM4, MCM7, MCMBP, MCTP2, MCUR1, MDK, MDM2, MED13, MED13L, MED21, MED31, MED8, MESD, METRN, METTL17, METTL18, METTL3, METTL5, METTL9, MEX3B, MFAP3, MFSD1, MICU2, MIEN1, MINAR1, MINDY1, MIOS, MIS18BP1, MKKS, MLPH, MMADHC, MOB1A, MOCS2, MOCS3, MORF4L2, MPI, MPZL2, MPZL3, MR1, MREG, MRGBP, MRNIP, MRPL10, MRPL11, MRPL13, MRPL14, MRPL16, MRPL21, MRPL22, MRPL36, MRPL38, MRPL46, MRPL47, MRPL49, MRPL52, MRPL57, MRPL9, MRPS11, MRPS18A, MRPS18C, MRPS2, MRPS21, MRPS30, MRPS33, MRTFB, MS4A14, MS4A6A, MSI2, MTERF1, MTERF3, MTG2, MTHFS, MTMR11, MTPAP, MTRF1L, MTRR, MXD1, MYBBP1A, MYL12B, MYLIP, MYNN, MYO5C, MYO6, N4BP3, NAA10, NAA16, NAA30, NAA40, NAA50, NACA2, NAMPT, NANP, NANS, NAPRT, NAT9, NBEAL2, NCBP1, NCBP2, NCOA3, NCOA5, NDUFA2, NDUFAF5, NDUFB4, NDUFC2, NDUFV1, NDUFV3, NEBL, NECAB1, NECTIN4, NEK8, NELFCD, NET1, NEU1, NFAT5, NFYA, NGF, NHERF1, NHLRC3, NHP2, NHSL3, NIF3L1, NIP7, NLRP13, NLRP4, NLRP9, NMB, NMD3, NME1, NOB1, NOLC1, NOP9, NPAS4, NPSR1, NPTN, NQO1, NRAS, NRCAM, NRIP1, NRXN3, NSMCE2, NT5C2, NTMT2, NTNG1, NUCKS1, NUCLEOLIN, NUDCD1, NUDCD2, NUMA1, NUP42, OARD1, OAS1, OCLN, OGFR, OGT, OLA1, OR1B1, OR1J4, OR1N1, OR4B1, OR4C3, OR4C5, OR4E2, OR4F15, OR4K2, OR4X2, ORMDL1, ORMDL2, OSBPL2, OSBPL7, OSER1, OSR2, OTUD6B, OTUD7B, OTULIN, OVOL3, OXA1L, OXR1, OXSM, P2RY2, P3R3URF-PIK3R3, PABIR2, PABPC1, PACS1, PAK2, PAK4, PAK5, PANK3, PAPOLA, PAPPA2, PAQR4, PARD6B, PARP2, PAWR, PAXBP1, PAXIP1, PBOV1, PBX2, PCBD2, PCF11, PCMTD2, PCNP, PCYOX1, PDCD10, PDCD4, PDCD6IP, PDCL, PDE1B, PDE1C, PDE7A, PDE8A, PDIK1L, PDXK, PECAM1, PEG10, PEG3, PET117, PEX11A, PEX11B, PFDN4, PFDN5, PGBD3, PGRMC1, PHACTR3, PHAX, PHB1, PHC3, PHF3, PHKG2, PHOSPHO2, PHYKPL, PIAS1, PICALM, PIGBOS1, PIGC, PIGX, PIK3C2B, PIK3R1, PIP4K2A, PIP4P1, PKMYT1, PKP4, PLCL2, PLEKHB2, PLEKHF2, PLK4, PLOD2, PLSCR1, PMEPA1, PMPCB, PNN, PNP, PNPO, POC1B, POLE3, POLE4, POLR1D, POLR1F, POLR1G, POLR1H, POLR2D, POLR2K, POLR2M, POLR3F, PPA1, PPCDC, PPCS, PPM1A, PPM1D, PPM1H, PPP1CA, PPP1CB, PPP1R13B, PPP1R15B, PPP1R17, PPP1R3A, PPP1R3C, PPP1R3E, PPP2R5E, PPP3R1, PPP4R2, PPP4R3A, PPP6R3, PRC1, PRDX6, PRELID3B, PRIM2, PRKAB1, PRKAB2, PRKCH, PRKCQ, PRKRIP1, PRMT2, PRMT5, PROSER1, PRPF3, PRPF38B, PRPF39, PRPF4, PRPF40A, PRPF6, PRR11, PRR14, PRR15L, PRR7, PRRC1, PRRC2C, PRSS23, PRUNE1, PSMA2, PSMA3, PSMA4, PSMA6, PSMB1, PSMB5, PSMB6, PSMC3IP, PSMC6, PSMD10, PSMD14, PSMD4, PSMG1, PSPC1, PTBP3, PTEN, PTP4A1, PTPN1, PTPRK, PTPRT, PTRH2, PTTG1, PUM2, PURA, PUS3, PUSL1, PWWP2B, PXMP2, PYGO2, RAB10, RAB11A, RAB14, RAB15, RAB18, RAB22A, RAB5A, RAB7A, RABGGTA, RABIF, RACGAP1, RACK1, RAD21, RAD23B, RAD51C, RAD54B, RAD9A, RAE1, RALB, RAMAC, RAN, RANBP9, RAP1B, RAP2B, RAP2C, RARG, RBBP6, RBBP8NL, RBM12B, RBM14, RBM23, RBM25, RBM38, RBM42, RBM8A, RCHY1, RCL1, RCN2, RCOR1, RDH14, RECQL4, RECQL5, REEP5, REL, RELA, RELT, RERG, RFC3, RFC5, RFK, RFWD3, RFX5, RGL2, RGS16, RGS19, RHOD, RHOF, RHOJ, RHOU, RHPN2, RIDA, RIMS2, RIPK2, RLIG1, RMI2, RMND1, RMND5B, RND3, RNF103, RNF121, RNF139, RNF149, RNF151, RNF19A, RNF208, RNF31, RNF43, RNF7, RNPS1, ROGDI, RPE, RPF1, RPL35A, RPL4, RPL7L1, RPRD1B, RPRD2, RPS10, RPS23, RPS27L, RPS5, RPS6KB1, RPS6KB2, RPTN, RRM2B, RSAD1, RSBN1, RSBN1L, RSL24D1, RSPO2, RTN3, RTRAF, RUNDC1, RUSC1, RWDD1, RXRA, RXRB, RYBP, S100A10, S1PR3, SACK1B, SAMD10, SAMD9L, SAP30BP, SCAF11, SCAF8, SCD, SCRN2, SCYL1, SCYL3, SDC1, SDHAF2, SDHAF3, SDHD, SEC11A, SEC16A, SEC61B, SEC61G, SELENBP1, SELENOI, SELENOS, SELENOT, SEMA3C, SEMA4B, SEMA4C, SEMG1, SENP6, SERBP1, SERINC1, SERP1, SERPINI1, SESN1, SETD5, SETDB1, SETMAR, SF3B2, SF3B6, SFXN1, SGK1, SGPL1, SGPP1, SH3BP5, SIAH2, SIDT1, SIK1, SIPA1L1, SIRT7, SIVA1, SKA2, SKIC8, SLC10A3, SLC11A2, SLC13A1, SLC19A2, SLC20A1, SLC22A5, SLC25A19, SLC25A25, SLC25A28, SLC25A3, SLC25A36, SLC29A3, SLC2A4RG, SLC33A1, SLC35A4, SLC35B1, SLC35F4, SLC35H1, SLC37A4, SLC39A6, SLC44A1, SLC52A2, SLC5A6, SLC6A14, SLC7A2, SLC8A3, SLC9A8, SLCO4A1, SMAD5, SMARCD2, SMARCE1, SMC4, SMG7, SMG8, SMIM10L1, SMIM14, SMIM15, SMIM26, SMIM5, SMIM7, SMNDC1, SMURF1, SNAP25, SNAPC5, SNIP1, SNRNP200, SNRNP25, SNRPA1, SNRPB2, SNRPE, SNRPF, SNRPG, SNTB1, SNTN, SNX11, SNX16, SNX27, SNX3, SOCS4, SOWAHC, SOX13, SOX9, SP2, SP3, SPAG1, SPATA2, SPATS1, SPDEF, SPINT2, SPIRE2, SPOP, SPOPL, SPOUT1, SPR, SPRING1, SPSB3, SPTSSA, SPTSSB, SQLE, SREK1, SRM, SRP14, SRPK2, SRRM1, SRRM2, SS18L1, SS18L2, SSBP1, SSH3, STARD10, STARD7, STAT1, STAU1, STK38, STRBP, STT3B, STXBP6, STYX, SUCO, SULF2, SULT1C3, SUMO2, SUMO3, SUPT7L, SURF1, SV2A, SV2B, SWSAP1, SYBU, SYCP1, SYCP2, SYDE2, SYN2, SYNE4, SYNPR, SYPL1, SYS1, SYT16, SYT6, SYTL2, TADA1, TAF11, TAF4, TANC2, TANK, TAPBP, TAS2R1, TASOR2, TATDN1, TAX1BP1, TBC1D10B, TBC1D9, TBCA, TBL1XR1, TBP, TBPL1, TBX2, TBX4, TCFL5, TDP2, TDRD15, TECR, TENT2, TENT5A, TERF2IP, TET2, TEX2, TFAP2A, TFAP2C, TGOLN2, THADA, THAP5, THOC2, THOC6, THOC7, THRB, THTPA, TIFA, TIGD2, TIMM9, TLR4, TM2D3, TM7SF3, TM9SF1, TM9SF3, TMBIM6, TMCC1, TMCO6, TMED10, TMED2, TMED3, TMED4, TMEM106C, TMEM109, TMEM126A, TMEM129, TMEM150C, TMEM168, TMEM170A, TMEM185B, TMEM205, TMEM212, TMEM258, TMEM268, TMEM41A, TMEM60, TMEM64, TMEM71, TMEM9, TMEM97, TMOD3, TMPO, TMPRSS2, TNFRSF21, TNFSF15, TNFSF4, TNR, TOGARAM1, TOMM70, TOP1, TOP2B, TOR1AIP1, TOR1B, TP53INP1, TPD52, TPD52L1, TPD52L2, TPX2, TRA2A, TRAFD1, TRAPPC2L, TRAPPC4, TRAPPC6B, TRHR, TRIAP1, TRIB3, TRIM25, TRIM33, TRIM37, TRIM45, TRIQK, TRMT10C, TRMT5, TRNT1, TRPS1, TRPT1, TSC22D2, TSC22D3, TSEN54, TSHR, TSHZ2, TSLIG2, TSLIG3C, TSPAN13, TSPAN15, TSPAN31, TSPAN8, TSR1, TSSK4, TTC32, TTC36, TUBB1, TUBD1, TUFT1, TWF1, TXN, TXNDC17, TXNL4B, U2AF1, UBA5, UBASH3A, UBE2C, UBE2E1, UBE2G2, UBE2N, UBE2T, UBE2V1, UBE3B, UBE3C, UBE4A, UBL3, UBL4A, UBN1, UBR5, UCHL5, UCP2, UGCG, UGDH, UIMC1, ULK3, UMPS, UNC13C, UNK, UQCC2, UQCC6, UQCRFS1, USF2, USH2A, USP1, USP15, USP3, USP32, USP7, USP8, UTP23, VANGL1, VAPB, VAV3, VCAN, VCPKMT, VEZF1, VIRMA, VMA22, VMP1, VPS13B, VPS29, VPS51, VPS72, VRK1, VTA1, VTI1B, WASL, WDR20, WDR38, WDR43, WDR5B, WDR6, WDR72, WDR73, WDR89, WHAMM, WIPF1, WWOX, WWP1, XIAP, XPA, XPC, XPO4, XPOT, XTBD1, YBEY, YEATS4, YPEL2, YPEL3, YPEL5, YRDC, YTHDF1, YTHDF3, YWHAB, YWHAZ, YY1, ZBED11, ZBED6, ZBTB1, ZBTB11, ZBTB2, ZBTB20, ZBTB26, ZBTB33, ZBTB41, ZBTB43, ZBTB6, ZBTB9, ZC3H15, ZCCHC8, ZDBF2, ZFAND1, ZFAND6, ZFC3H1, ZFHX3, ZFPM2, ZFYVE16, ZFYVE21, ZHX2, ZKSCAN1, ZMYM2, ZMYND11, ZNF175, ZNF213, ZNF219, ZNF292, ZNF296, ZNF385D, ZNF507, ZNF576, ZNF592, ZNF595, ZNF622, ZNF652, ZNF654, ZNF696, ZNF706, ZNF707, ZNF747, ZNF764, ZNF768, ZNF800, ZNF831, ZNHIT1, ZNRF1, ZPLD1, ZWINT
Column: 13059_2021_2465_MOESM2_ESM.xlsx-NucS7-gene
Caption: lists were found in Additional file 1: Suppl. Notes, Fig. S16 and Additional files **2**  Additional file 2. The lists of cell type-specific NucSs-genes for MCF7

Genes (1985): AADAT, ABAT, ABCC4, ABCD2, ABCG2, ABHD14A, ABHD14B, ABLIM2, ABRAXAS1, ABTB2, ABTB3, ACAT1, ACCS, ACKR2, ACO1, ACOT9, ACSL1, ACSL6, ACSS2, ACY1, ADAM11, ADAM19, ADAM22, ADAM8, ADAMTS15, ADAMTS17, ADAMTSL4, ADAP2, ADCK2, ADCY3, ADGRA2, ADGRA3, ADGRB2, ADGRE2, ADGRE5, ADGRF4, ADGRL2, ADH7, ADIRF, ADNP2, ADORA2B, ADPRH, ADPRHL1, ADRA2B, ADRA2C, ADRB1, AFDN, AGA, AGAP1, AGAP3, AGBL4, AGK, AGPAT2, AHCTF1, AHCYL1, AIF1L, AJM1, AK4, AK7, AKAP7, AKIP1, AKR7A3, AKTIP, ALDH1A3, ALDH1B1, ALDH1L2, ALG6, ALKBH3, ALOXE3, ALS2CL, AMER1, AMIGO1, AMOTL1, ANAPC15, ANGPTL4, ANKDD1A, ANKEF1, ANKRD10, ANKRD18A, ANKRD18B, ANKRD2, ANKRD22, ANKRD33B, ANKRD34B, ANKRD40CL, ANKRD44, ANKRD54, ANKRD6, ANKRD63, ANKS6, ANLN, ANTXR2, ANXA2, ANXA3, ANXA5, AP1S2, AP5B1, APBA1, APLP1, APLP2, APOD, APOL2, APPL1, AQR, ARAP2, ARC, ARHGAP11B, ARHGAP21, ARHGAP23, ARHGAP24, ARHGAP27, ARHGAP44, ARHGDIB, ARHGDIG, ARHGEF1, ARHGEF19, ARHGEF28, ARHGEF38, ARHGEF6, ARK2C, ARL14, ARL15, ARL4A, ARL4C, ARL4D, ARMC3, ARMCX2, ARNT2, ARRDC2, ARSA, ART5, ASAH1, ASB9, ASCL2, ASNS, ASPHD1, ASPHD2, ASS1, ASTL, ASZ1, ATG9B, ATP13A4, ATP1A3, ATP1B1, ATP2A3, ATP6V0B, ATP6V1B1, ATP7A, ATP8A1, ATP8B3, ATP9A, ATXN1, AXDND1, B3GNT3, B3GNT4, B4GALT6, B4GAT1, BACE2, BACH1, BAG2, BARX2, BATF, BBC3, BBOX1, BBS12, BBS2, BBS7, BCAM, BCAR3, BCL10, BCL7C, BCR, BEND3, BEX2, BEX5, BHLHE40, BIK, BIN2, BIN3, BIRC3, BIRC7, BLMH, BLNK, BLTP3B, BLVRB, BMAL2, BMP1, BMP8B, BMS1, BNIP1, BNIPL, BOLA3, BPNT2, BRAT1, BRK1, BTBD3, BTN3A2, BTN3A3, C11orf52, C11orf91, C11orf96, C12orf75, C15orf62, C16orf86, C17orf107, C17orf113, C1QL1, C1R, C1orf210, C20orf141, C2CD4A, C3orf52, C4orf54, C5AR2, C5orf52, C5orf63, C8orf48, C8orf88, CA12, CA5B, CAB39L, CABCOCO1, CABLES1, CABP1, CABYR, CACHD1, CACNG6, CACTIN, CADM1, CALHM3, CAMK1, CAMK1D, CAMK2B, CAMK2D, CAMK2G, CAMK2N1, CAMK2N2, CAMKK1, CAPG, CAPN13, CAPN2, CAPN8, CAPN9, CAPNS1, CAPRIN2, CARD10, CARD8, CARNS1, CASK, CASP10, CASP6, CASP7, CASP8, CASTOR1, CATSPERG, CBLC, CBR3, CBX6, CBX7, CCAR1, CCDC102A, CCDC102B, CCDC110, CCDC112, CCDC12, CCDC126, CCDC136, CCDC138, CCDC149, CCDC150, CCDC184, CCDC42, CCDC74A, CCDC78, CCDC85A, CCDC9, CCDC92B, CCNC, CCNDBP1, CCNE1, CCNI2, CCNP, CCR7, CCRL2, CCSAP, CCSER1, CD109, CD14, CD163L1, CD274, CD59, CD80, CDC14B, CDC42EP2, CDH11, CDH15, CDH3, CDH4, CDK16, CDK20, CDK9, CDKN2D, CDS1, CDS2, CDYL2, CEACAM1, CEBPA, CELSR1, CEMIP2, CENPE, CENPF, CENPM, CENPV, CEP131, CEP41, CERKL, CERS1, CERS5, CFAP126, CFAP20, CFAP221, CFAP263, CFAP300, CFAP45, CFAP46, CFAP53, CFAP58, CFAP69, CFAP70, CFAP73, CFAP90, CFAP95, CGB7, CGNL1, CHAC1, CHID1, CHMP6, CHRM1, CHRNB4, CHRNE, CHST1, CHST14, CHST3, CHST7, CIB3, CIMAP3, CIRBP, CITED1, CITED4, CKAP4, CLCN5, CLDND1, CLGN, CLMN, CLSTN1, CLSTN2, CLSTN3, CLTCL1, CLUL1, CMBL, CMTM7, CMTR2, COL18A1, COL4A5, COL4A6, COL5A1, COL6A1, COL9A3, COLGALT1, COMMD6, COMMD7, COMTD1, COQ10A, COQ2, COQ7, CORO2A, CORO6, CPD, CPE, CPNE2, CPPED1, CPSF4L, CRABP1, CRACDL, CRACR2A, CRACR2B, CRADD, CREBRF, CRIP1, CRISP3, CRLF1, CRY1, CRYBG2, CSNK1E, CSNK2A2, CST6, CTBS, CTDSPL, CTF1, CTSB, CTSC, CTSL, CTSO, CTSV, CTSZ, CTXN1, CTXN2, CUEDC2, CXCL16, CXCL17, CXXC4, CXorf38, CYB561D1, CYFIP1, CYFIP2, CYP1A1, CYP27A1, CYP4F11, CYP4F12, CYP4F3, CYSTM1, D2HGDH, DACH2, DACT3, DAP, DAPK3, DAPP1, DBN1, DBT, DCAF12, DCAF12L2, DCAKD, DCBLD1, DCBLD2, DCUN1D5, DDN, DDX60L, DENND10, DEPDC1, DEPDC7, DEPP1, DERA, DERL3, DGAT1, DGCR6, DGKD, DGKH, DHDH, DHRS3, DHRS9, DHX58, DIAPH2, DIO3, DIP2C, DIPK1A, DIPK1C, DIRAS1, DIRAS2, DISC1, DISP3, DKC1, DLGAP4, DLL3, DLL4, DLX1, DLX2, DMAC1, DMRT2, DNA2, DNAH10, DNAH12, DNAH2, DNAH6, DNAJC12, DNAJC18, DNER, DNM1L, DNM2, DNMT3B, DNPEP, DOC2A, DOC2B, DOCK3, DOCK5, DOK7, DOT1L, DPF1, DPF3, DPH2, DPYSL5, DRAXIN, DRC1, DRC2, DRC5, DSG2, DTNB, DTNBP1, DUSP10, DUSP6, DUSP7, DYNC1I1, DYNLT1, DZIP1L, E2F1, E2F2, EAPP, ECE1, ECHDC3, ECHS1, EDN2, EEF2KMT, EFCAB10, EFCAB12, EFCAB14, EFEMP2, EFHD2, EFNA3, EFNB1, EFR3B, EGR1, EGR2, EHD3, EHD4, EHF, EHHADH, EID2, EIF2AK4, EIF2B3, EIF4E3, ELAVL3, ELFN2, ELK3, ELL, ELL2, ELMO2, ELMOD2, ELOVL6, EMID1, EMILIN2, EML1, EML2, EML3, EML5, EMP1, EN2, ENAH, ENDOD1, ENHO, ENKD1, ENOSF1, ENOX2, ENPP4, ENPP5, ENTPD3, ENTPD4, ENTPD8, ENTREP1, EPAS1, EPB41, EPHA1, EPHX1, EPHX4, EPOP, EPS8, EPS8L1, ERAP1, ERC2, ERCC4, ERCC6, ERCC6L, ERFE, ERGIC2, ERICH1, ERP27, ERVMER34-1, ESAM, ESPL1, ESPN, ETFA, ETV3, ETV6, EVI2A, EVPLL, EXD2, EXOC2, EXT2, F2RL1, F3, F7, FA2H, FAABTP, FAAH, FAAH2, FAF1, FAM110C, FAM111B, FAM114A1, FAM124A, FAM131C, FAM13A, FAM167A, FAM178B, FAM184A, FAM20C, FAM241B, FAM53B, FAM78B, FAM81A, FAR2, FARP1, FAS, FBLN7, FBN1, FBXL14, FBXL16, FBXL3, FBXL4, FBXO9, FCHO1, FERMT1, FEZ2, FFAR2, FGF12, FGF19, FGFR1, FGFR4, FHAD1, FIBCD1, FICD, FKBP5, FLACC1, FLNB, FLT4, FMN1, FMNL1, FMO4, FN3K, FNBP1L, FNIP2, FOSL1, FOXD3, FOXJ1, FOXN3, FOXO1, FOXQ1, FOXRED2, FREY1, FRK, FRMD5, FRMPD1, FRS3, FRZB, FSCN1, FTCDNL1, FUCA1, FUNDC2, FURIN, FYRD1, FYTTD1, FZD2, FZD4, FZD5, FZD7, GAA, GAD1, GADD45A, GALNT10, GALNT3, GAMT, GAR1, GAS6, GASK1A, GATA2, GATB, GBF1, GBP2, GCHFR, GCLM, GCSH, GDF11, GEMIN6, GEMIN8, GFER, GFPT2, GFRA3, GGH, GGN, GHR, GIMAP2, GINS2, GINS3, GIT1, GJB3, GJB6, GJC3, GLB1L2, GLDC, GLIPR2, GLRX, GLTP, GLUD2, GMPR, GNAZ, GNG12, GNG8, GNMT, GNPTAB, GOLGA7, GOLIM4, GPAT3, GPAT4, GPC3, GPC6, GPHN, GPKOW, GPR135, GPR148, GPR155, GPR157, GPR158, GPR161, GPR27, GPR3, GPR35, GPR78, GPRASP3, GPRC5B, GPRC5C, GPRIN1, GPRIN3, GPSM1, GPT2, GPX3, GPX4, GRAMD1A, GRHL1, GRHL3, GRIK3, GRK3, GRN, GSDMC, GSR, GSTM4, GUCA2A, GUF1, H2BC18, H3C13, HAGHL, HAP1, HAUS4, HBEGF, HDAC9, HDDC2, HDX, HEATR1, HEATR4, HECA, HEMK2, HES2, HES6, HEYL, HGSNAT, HHEX, HIC1, HK2, HLA-C, HLA-DQB1, HLTF, HMGCLL1, HMX3, HNF4G, HOOK1, HOXA13, HOXB13, HOXB5, HOXC10, HOXC5, HOXC6, HOXD1, HPCAL1, HPF1, HR, HRCT1, HRH2, HROB, HS6ST1, HS6ST2, HS6ST3, HSD17B10, HSF2, HSF4, HSPA12A, HSPA4L, HSPA9, HSPB6, HSPB8, HTR6, HUNK, IBA57, ICA1L, ICAM5, ID2, IFFO2, IFI30, IFI6, IFIT2, IFITM1, IFITM3, IFNLR1, IFRD1, IFT27, IFT88, IGDCC3, IGF2, IGFBP4, IGFBP5, IGSF9B, IL10RB, IL11RA, IL13RA1, IL18, IL18R1, IL1RAP, IL1RN, IL24, IL40, IL6R, ILDR1, IMPDH1, INKA1, INKA2, INO80C, INPP5B, INSYN2A, IPO7, IQUB, IRAK2, IRF1, IRX3, IRX6, ISM2, ISYNA1, ITGA9, ITGB6, ITPKA, ITPR2, IVD, IVL, JAG1, JAG2, JAK1, JAKMIP1, JAKMIP3, JAZF1, JDP2, JOSD1, JPH1, JPH2, JPH3, JRK, KANK4, KAT6A, KAT6B, KATNAL1, KBTBD11, KCNB2, KCNC1, KCNG3, KCNH3, KCNJ10, KCNJ11, KCNJ5, KCNK12, KCNK15, KCNK3, KCNN4, KCTD12, KHSRP, KIAA0040, KIAA1549, KIAA1586, KIAA1671, KIAA2013, KIF12, KIF13B, KIF21A, KIF26A, KIF7, KLF12, KLF2, KLF9, KLHDC1, KLHDC7A, KLHDC9, KLHL10, KLHL17, KLHL2, KLHL27, KLHL29, KLK10, KLK6, KLK8, KLRG2, KMO, KNDC1, KPNA3, KPNA5, KPNA7, KRABD3, KRAS, KREMEN1, KREMEN2, KRT13, KRT15, KRT16, KRT4, KRT7, KRT81, KRTAP3-1, KYAT1, L3MBTL1, LAGE3, LATS2, LBR, LCN2, LDB3, LDHB, LDLRAD4, LDLRAP1, LETM2, LGALS1, LGALS8, LGALS9, LGALSL, LHB, LHFPL2, LHFPL5, LHX2, LIAT1, LIMA1, LIMCH1, LIMK1, LINGO3, LMF1, LMO3, LMX1B, LONRF1, LOXL4, LPAR6, LPCAT2, LRFN2, LRMDA, LRP1, LRP12, LRP3, LRP5, LRPAP1, LRRC23, LRRC3, LRRC37A3, LRRC37B, LRRC47, LRRC74B, LRRC8C, LSM11, LSM2, LTBP1, LY6D, LY6G5C, LYPD1, LYPD3, LYPD6, LZTFL1, LZTR1, MAB21L3, MACF1, MACROD1, MACROD2, MAFB, MAFF, MAGEE1, MAGEH1, MAML2, MAML3, MAMLD1, MAN2A1, MANSC1, MANSC4, MAOA, MAOB, MAP1LC3B2, MAP2, MAP2K3, MAP3K15, MAP3K21, MAP3K6, MAP4K4, MAP6D1, MAP9, MAPK11, MAPK8IP1, MAPRE3, MAPT, MARCHF3, MARK4, MAST3, MATN2, MBNL2, MBOAT1, MBTPS2, MC1R, MC4R, MCC, MCCC2, MCF2L, MCMDC2, MCOLN2, MCOLN3, MDGA2, MDK, MECOM, MED12, MED21, MED23, MED9, MEF2B, MEGF6, MEGF8, MEGF9, MEIOC, MEIS1, MERTK, MESP1, METTL24, METTL2B, MEX3B, MFGE8, MFHAS1, MFN1, MFSD1, MGAT5B, MGLL, MGMT, MGP, MICA, MICAL2, MICALL2, MITF, MLNR, MLXIP, MME, MMP11, MMP15, MMP24, MMP25, MNS1, MOGAT1, MORC4, MOSPD1, MPP2, MRFAP1, MRPL23, MRPL44, MS4A15, MSANTD4, MSI2, MSL3, MSRB2, MST1R, MT1F, MT2A, MTA3, MTMR10, MTO1, MTURN, MTX2, MUC1, MUC2, MUC20, MUC5B, MXRA7, MYBPC2, MYCBP2, MYCL, MYO18A, MYO1D, MYO1H, MYO7A, MYOM3, MYORG, MYRF, MYZAP, N4BP2L1, NAAA, NAALADL2, NAE1, NAGA, NANOS1, NAP1L2, NBDY, NCALD, NCAM2, NCBP2L, NCCRP1, NCK2, NCKAP5, NDC1, NDFIP2, NDRG2, NECAB2, NECTIN1, NEDD4L, NEK5, NEK6, NELL2, NEMF, NES, NETO2, NEXMIF, NFATC1, NFIA, NFIX, NFU1, NFXL1, NHEJ1, NHERF2, NHS, NICN1, NINL, NIPAL1, NKAIN1, NKAP, NKD1, NKD2, NKX2-8, NKX3-1, NKX3-2, NME4, NME9, NMI, NMT2, NMU, NOC2L, NOD2, NOL12, NOP58, NOVA2, NPAS1, NPAS2, NPAS3, NPC1, NPR3, NPTXR, NPY1R, NPY5R, NQO2, NR1D1, NR1D2, NR1H2, NRARP, NRBF2, NRBP1, NRG3, NT5C1A, NT5C3B, NTF4, NTMT1, NUBPL, NUDCD3, NUDT12, NUDT7, NWD1, NYAP1, OAS2, OAS3, OBI1, ODAD1, ODAPH, OGDHL, OGFR, OGFRL1, OLFM1, ONECUT1, ONECUT2, OPA3, OPLAH, OPN3, OPRL1, ORAI2, OSTC, OTUB2, OTUD1, OTUD7A, OTX1, OVOL1, OVOL2, P2RX7, PABPC4L, PACC1, PACRGL, PACSIN1, PACSIN2, PADI2, PAEP, PAFAH1B3, PAK4, PANK4, PANX2, PAPSS1, PAQR3, PAQR9, PARD3, PARD3B, PARP1, PARP11, PARP16, PARP4, PARVA, PAX5, PAXX, PBK, PCDH1, PCDH9, PCDHA7, PCDHA8, PCDHAC1, PCDHB1, PCDHB13, PCDHB8, PCDHGB5, PCDHGC3, PCGF5, PCLO, PCSK4, PCSK6, PDCL, PDE12, PDE4A, PDE4C, PDE7B, PDE9A, PDGFRL, PDHB, PDK3, PDK4, PDP1, PDXP, PDZD7, PDZD8, PDZD9, PDZK1, PELI1, PFKFB2, PGAP1, PGBD5, PGM5, PHC2, PHF10, PHKA1, PHLDA2, PHLDB3, PHYKPL, PICK1, PIGA, PIK3AP1, PIK3C2G, PIK3C3, PIK3R4, PIM2, PIP5K1B, PIP5KL1, PIR, PITPNM3, PITX2, PJA1, PKD1, PKD1L2, PKD2, PKDCC, PLA2G2F, PLA2G4B, PLA2G4C, PLA2G4F, PLA2G6, PLA2R1, PLAAT3, PLAAT4, PLAC1, PLBD1, PLCB4, PLCD4, PLCH1, PLD6, PLEK2, PLEKHA1, PLEKHA4, PLEKHA5, PLEKHD1, PLEKHF1, PLEKHG5, PLEKHN1, PLEKHS1, PLGRKT, PLLP, PLPP5, PLPPR3, PLPPR5, PLXNC1, PLXND1, PMM1, PNPLA2, POF1B, POGLUT3, POLB, POLE2, POLN, POLR2G, POLR2L, POLR3B, POM121, POM121L2, POMK, PON3, POPDC3, PORCN, POU3F1, POU6F1, PPARA, PPEF1, PPFIBP1, PPID, PPM1E, PPM1K, PPM1M, PPP1R15A, PPP1R1A, PPP1R3B, PPP1R3C, PPP1R3G, PPP2R1B, PPP2R5C, PPT2, PRAF2, PRDM2, PRDM6, PRDM9, PRDX4, PREX1, PRICKLE4, PRIMA1, PRKAG2, PRKAR2A, PRKCZ, PRND, PROCA1, PRODH, PROM2, PROS1, PROSER3, PRPS1, PRPS2, PRR19, PRRG4, PRRT1, PRSS22, PRSS23, PRSS35, PRTFDC1, PRTG, PRXL2C, PSCA, PSEN2, PSIP1, PSMB8, PSMB9, PSMC3, PSMG4, PSORS1C1, PSTK, PTPRE, PTPRH, PTPRJ, PWWP2A, PXDC1, PXK, PXMP4, PYGO1, RAB11FIP1, RAB19, RAB32, RAB39A, RAB3IP, RAB40B, RAB43, RAB8A, RAB9B, RABEPK, RAC1, RAD21L1, RAD51B, RAD51D, RAE1, RAET1G, RAET1L, RALB, RALGAPA1, RALGAPA2, RALGPS1, RAMP2, RAP1GAP, RAP1GAP2, RAPGEF3, RAPGEF4, RAPGEF5, RAPGEFL1, RASA2, RASAL1, RASD1, RASD2, RASGEF1A, RASGEF1B, RASGEF1C, RASL10B, RASSF10, RASSF2, RASSF5, RASSF6, RBL2, RBP4, RBP5, RBPMS2, RCAN1, RCAN3, RCBTB2, RCOR2, REEP2, REEP6, RELB, RERE, REST, RET, RFESD, RFX2, RFXAP, RGS17, RGS19, RHBDF1, RHBG, RHOBTB2, RHOG, RHOH, RHOU, RHPN2, RIBC2, RIMKLA, RIMKLB, RIMS3, RIN2, RIOX1, RIPOR1, RLN2, RMC1, RNF125, RNF128, RNF141, RNF150, RNF157, RNF180, RNF19B, RNF212B, RNF213, RNF215, RNF39, RNPEP, ROCK2, ROM1, ROPN1L, RP2, RPGR, RPL11, RPL26L1, RPL34, RPN1, RPS20, RPS6KA3, RPS6KA6, RRAS, RREB1, RTL6, RTL9, RTN4R, RUNDC3A, RYBP, S100A14, S100A2, S100A4, S100A6, S100A9, S100P, S1PR2, S1PR5, SACK1D, SACK1E, SALL4, SAMHD1, SARM1, SAT1, SCAMP2, SCARA3, SCARA5, SCFD2, SCG2, SCGB1D2, SCN1B, SCN8A, SCP2, SCUBE2, SDC3, SDCBP, SDK1, SDK2, SDR16C5, SDSL, SEC11C, SEC14L5, SELENOK, SELENOM, SELENON, SELENOP, SELL, SEMA3B, SEMA4F, SEMA7A, SEPTIN10, SEPTIN3, SEPTIN5, SERPINA3, SERPINB1, SERPINB5, SESN2, SESN3, SETBP1, SFXN3, SGK1, SGMS2, SH2B3, SH2D3A, SH2D5, SH3BGRL2, SH3BP2, SH3BP4, SH3GLB1, SH3PXD2A, SH3RF1, SHC3, SHC4, SHCBP1L, SHISA4, SHISA8, SHQ1, SIAE, SIGMAR1, SIM2, SIMC1, SINHCAF, SIRT4, SIX2, SIX3, SKA1, SKIL, SLC10A3, SLC10A7, SLC12A8, SLC16A1, SLC1A1, SLC22A15, SLC22A23, SLC25A14, SLC25A51, SLC2A10, SLC2A11, SLC2A4, SLC2A8, SLC30A5, SLC35A2, SLC35B4, SLC35F2, SLC37A2, SLC38A7, SLC39A2, SLC39A4, SLC39A8, SLC43A1, SLC44A3, SLC44A4, SLC45A3, SLC46A1, SLC47A1, SLC48A1, SLC4A10, SLC4A3, SLC52A3, SLC5A3, SLC61A1, SLC66A3, SLC6A8, SLC7A11, SLC7A8, SLC8B1, SLC9B2, SLCO4C1, SLFN11, SLFN5, SLITRK1, SLITRK5, SLPI, SMAD9, SMAP1, SMC1B, SMG6, SMIM20, SMIM31, SMNDC1, SMOX, SMPD3, SMS, SMYD2, SNAI3, SNAP47, SNAPC2, SNED1, SNN, SNRK, SNUPN, SNX12, SNX22, SNX8, SOCS2, SOCS6, SOD2, SORBS3, SORCS2, SORL1, SOWAHC, SOWAHD, SOX21, SOX8, SP110, SP140L, SPA17, SPAG17, SPAG4, SPATA12, SPATA18, SPATA6, SPDYA, SPECC1, SPIN4, SPINK2, SPINK8, SPMAP2L, SPMIP5, SPNS2, SPRED3, SPRR1A, SPRY2, SPRY4, SPRYD7, SPSB1, SPSB2, SPSB4, SPTBN1, SPTBN4, SRC, SRSF8, SSBP3, SSBP4, SSX2IP, ST6GALNAC4, ST8SIA1, STAP2, STAT5B, STC1, STEAP1, STEAP3, STK32B, STMN1, STOX1, STOX2, STUB1, STX17, STX2, SULT2B1, SUMO1, SUSD3, SUSD4, SVIP, SYCE2, SYCE3, SYNC, SYNGAP1, SYNGR1, SYT11, SYT7, SYT8, SYT9, SYTL5, TAB3, TACC2, TAF4B, TAF8, TAFA4, TANK, TARBP1, TARS3, TBC1D1, TBC1D14, TBC1D23, TBC1D2B, TBL1X, TBL1XR1, TBX3, TCEAL2, TCF7L2, TCFL5, TDRD12, TDRD5, TEF, TENM4, TENT5B, TENT5C, TESK2, TEX19, TEX264, TEX30, TFAP2E, TFAP4, TFCP2L1, TFEB, TFF3, TGFA, TGFBI, TGFBR2, TGFBR3L, TGM1, THNSL2, TIMM10, TJAP1, TK2, TLCD3A, TLE6, TLL2, TLR5, TLR6, TM4SF1, TM4SF19, TM4SF4, TM6SF1, TMBIM1, TMC4, TMC6, TMCC3, TMCO4, TMED10, TMEM106A, TMEM121, TMEM131L, TMEM132E, TMEM135, TMEM139, TMEM140, TMEM141, TMEM144, TMEM14A, TMEM151A, TMEM154, TMEM156, TMEM158, TMEM160, TMEM17, TMEM171, TMEM177, TMEM181, TMEM184A, TMEM185A, TMEM255B, TMEM263, TMEM31, TMEM37, TMEM40, TMEM42, TMEM52, TMEM61, TMEM63C, TMEM86A, TMPRSS13, TMSB10, TMSB15B, TMT1B, TMTC1, TMTC2, TMTC4, TMX3, TNFAIP3, TNFRSF11A, TNFSF13, TOM1, TOMM20L, TOMM40L, TOMM5, TOP1MT, TOX2, TP53INP2, TP73, TPCN2, TPM2, TPPP3, TPRA1, TPST1, TRAF3, TRAF6, TRAM1L1, TRANK1, TRAPPC2B, TRAPPC3, TRIL, TRIM21, TRIM29, TRIM31, TRIM47, TRIM5, TRIM56, TRIM67, TRIM71, TRIOBP, TRMT10C, TRNP1, TRPC6, TRPM6, TRPV3, TSHZ3, TSLIG3B, TSPAN14, TSPAN4, TSPAN7, TSPAN9, TTC12, TTC39C, TTC7B, TTLL7, TTYH2, TUBA8, TULP2, TUSC3, TXLNA, TXNRD3, TYRO3, UBA7, UBAC1, UBALD2, UBE2E3, UBE2G1, UBE2S, UBIAD1, UBXN11, UCP1, UGGT2, ULBP1, ULBP2, ULK2, UNC13B, UNC80, UPK1A, UPK2, UPK3B, UQCR11, USB1, USP31, USP48, USP51, UXT, VAMP3, VANGL1, VASH1, VASH2, VAX2, VEGFB, VEGFC, VEPH1, VGLL1, VILL, VIPR1, VLDLR, VSTM2A, VWA3B, VWC2L, WASHC3, WBP2NL, WDR13, WDR43, WDR54, WDR86, WDTC1, WFDC13, WNK4, WNT1, WNT2B, WNT9A, WNT9B, WTIP, XIAP, XK, XKR8, XKRX, XPR1, YBX2, YPEL1, YPEL5, YWHAQ, ZBTB10, ZBTB42, ZBTB44, ZC3H12C, ZC3H12D, ZCCHC4, ZDHHC23, ZDHHC4, ZFP57, ZFP69B, ZFPM1, ZFTA, ZG16B, ZIC3, ZMAT1, ZMAT4, ZMIZ1, ZMYND10, ZMYND15, ZNF141, ZNF160, ZNF169, ZNF180, ZNF184, ZNF195, ZNF212, ZNF232, ZNF25, ZNF266, ZNF273, ZNF275, ZNF287, ZNF319, ZNF32, ZNF33A, ZNF341, ZNF365, ZNF395, ZNF430, ZNF436, ZNF443, ZNF444, ZNF445, ZNF446, ZNF467, ZNF488, ZNF506, ZNF555, ZNF557, ZNF559, ZNF559-ZNF177, ZNF600, ZNF605, ZNF627, ZNF680, ZNF681, ZNF689, ZNF695, ZNF704, ZNF843, ZNF850, ZNHIT6, ZNRF3, ZPBP, ZSWIM2, ZXDA
Column: 13059_2021_2465_MOESM2_ESM.xlsx-NucS8-gene
Caption: lists were found in Additional file 1: Suppl. Notes, Fig. S16 and Additional files **2**  Additional file 2. The lists of cell type-specific NucSs-genes for MCF7

Paper: PMC8390234 (part 3 of 6)
